Gene lists read by software from the paper's tables and supplementary files (Rummagene). Names were converted to human gene symbols, whatever the organism studied; row order is not kept.

Genes (35): APOE, APP, ARSA, ATP13A2, CHCHD10, CHMP2B, CSF1R, DNMT1, EIF2B1, EIF2B2, EIF2B3, EIF2B4, EIF2B5, FUS, GALC, GRN, HEXA, ITM2B, LMNB1, MAPT, NOTCH3, NPC1, NPC2, PDGFB, PDGFRB, PRNP, PSEN1, PSEN2, SLC20A2, SLC25A12, TARDBP, TBP, TREM2, TYROBP, VCP
Column: v1.xml-Table_1-GENE

Genes (8): ARSA, CHMP2B, CSF1R, EIF2B5, FUS, GALC, GRN, NPC1
Column: v1.xml-Table_2-Unnamed_3

Genes (6): APOE, ARSA, CSF1R, MAPT, PSEN1, TREM2
Column: v1.xml-Table_3-Unnamed_0

Paper: PMC5971141
